Paper: PMC5709146
Source: Rummagene, which extracts columns of genes from supplementary tables. Genes are given as human symbols even where the study used another organism, and not in the table's order.

Column: nihms909134.nxml--Gene
Caption: reported GWAS signals: 35 of these were protein-altering variants and 40 were non-coding variants (**Table 1**)  Protein-altering variants at novel loci associated with lipid levelsTBC1D8TMPRSS11EFGBJAK2DFNB31ARHGEF15MPV17L2EFNA1CYP4V2FGFR4SEC16APNLIPRP2FAM24BRAB21SERPINA1VTNZNF574CASP8FNIP1A1CFSLC25A30BAHD1PEMTPCK1CECR5ACP1TSPYL6PRKRACDC25ANSD1PLCB3IGHMBP2ANKS3TMED6DHX58
Genes (35): A1CF HDHD5 DHX58 CYP4V2 SEC16A SLC25A30 WHRN TMED6 TBC1D8 JAK2 PRKRA FGB TMPRSS11E VTN MPV17L2 NSD1 ARHGEF15 PLCB3 SERPINA1 CASP8 ANKS3 FNIP1 ZNF574 EFNA1 IGHMBP2 RAB21 PNLIPRP2 BAHD1 TSPYL6 PEMT PCK1 ACP1 FGFR4 FAM24B CDC25A
